Paper: PMC7646741 (part 1 of 5)
Source: Rummagene, which extracts columns of genes from supplementary tables. Genes are given as human symbols even where the study used another organism, and not in the table's order.

Column: NIHMS1639299-supplement-2.xlsx-1-DEGs-LUSC-Differentially_Expressing_Genes_for_LUSC_cases
Caption: groups based on 5-year overall survival (the full list of DEGs is presented in **appendix 2**)
Genes (283): TSTD1, ST7, LDAH, ZNF154, PERP, BBS9, CABP4, TLE2, DSP, CLDN23, FSCB, COL8A2, FAM181B, BLOC1S2, ZNF671, MRGPRE, RAB10, SNTB1, DACT3, COL4A6, TNFSF12, NCS1, PCDHA7, SHC2, USP31, IL9R, UNC45B, UGT1A9, NR2F1, TTLL12, WNT2, UBA6, SSC5D, AXIN2, PCDHGA12, TMEM169, CYP1A2, ZC3H8, ZFPM2, ABRACL, TIMM8A, WDR43, NCAN, DBNDD1, HSPB6, MAGEB16, ENTPD8, COMP, MYO1D, ATP1B3, SMARCA1, TRIM46, CA10, SLC25A12, RBL1, USP44, DIP2B, ZNF44, ASZ1, METAP1D, KMT5A, PRKX, MAP1S, MXRA8, LRMDA, KRTAP5-1, XG, TMEM119, HPCAL1, SELENOI, TRIM3, PARD3, ITGBL1, EIF4E, OC90, PTPRS, TMEM125, DLGAP2, SLN, TP63, EXD2, CARD18, GPR149, SDAD1, RPL3L, SARDH, DLG1, LMOD1, IQCN, SLC12A4, FERMT1, ZNF732, DPYSL2, STX6, ZNF540, FZD6, LRRC4B, TP73, PTDSS1, ALPK3, MAPK6, TMTC3, MEOX2, NALCN, SLC29A1, CEACAM8, BCL2L10, PIGX, FHIP1B, SPMIP2, PODN, MAGED2, EHBP1, TDRP, PBOV1, CD55, PRKAG3, CALY, CPNE2, ANGPT4, PCDHGB7, LHFPL6, VASP, TP53TG5, RFC5, GDAP1L1, GDF10, NXPH3, ZFAND1, XKR8, KCNMB1, ZNF484, ILK, NOG, RASL11A, MARK1, ZAR1L, REM1, LTBP2, ATR, BRINP3, DNM3, CSDC2, CCN1, UGT1A6, PTTG1IP, SEMA4B, GCLM, RAB2B, PKP2, DENR, COQ6, COL4A5, ENOPH1, WFDC2, FBN1, MAEL, SCN4A, ACOT1, ASPN, PLEKHH2, SFXN1, PGAP6, HCN1, SMPDL3B, NUP54, DCUN1D5, TNFRSF10C, PUM2, SLC25A28, TMEM108, PLPPR2, GPRASP1, ZNF83, JDP2, TMEM40, RBPMS, SGSH, DCAF12L1, PTGIR, R3HCC1, AEBP1, VDAC2, CARMIL2, DLX1, CENPE, SGCD, METAP1, RGL3, STK17B, PGM2, GCM1, OR6K3, ENPP7, C1QTNF9, SMPD3, TNS2, TMEM130, ANAPC7, MTDH, DDAH1, ZIC2, FAT2, PDLIM2, SLC2A1, GPR21, TRA2B, SUSD5, FRRS1, TSPAN4, MARCKS, FRZB, PPIF, UGT1A1, OR52I2, MGP, AGL, BET1L, CLDN6, MAS1L, PARD6G, DAAM2, HEYL, NRL, TRABD2A, UGT1A3, TBX5, POP1, GRSF1, EPOR, FARP1, NIPAL4, TCFL5, AXDND1, USP46, BGN, IFITM5, OTOL1, BEAN1, HSPB7, SCN7A, CYTH3, ERLIN1, METTL8, PCDH11X, AOC3, VIPR2, STPG3, LRRN3, OPCML, SYPL2, CIROZ, PROM2, ABTB3, PHF12, TMEM237, ENPP4, TSPYL2, BMP4, MCCD1, FBLN5, NCBP2, MTA2, SIRT4, FOXA2, UGT1A5, FRS3, JUN, KANK2, ADAMTS10, ACTN2, NKX2-1, EXOC1, TSPEAR, FAM180A, OMD, ADAMTSL2, KLRG2, SLC39A13, B3GALNT2, PRELP, CLCNKB, GSTCD

Column: NIHMS1639299-supplement-2.xlsx-2-DEGs-LUAD-Differentially_Expressing_Genes_for_LUAD_cases
Caption: groups based on 5-year overall survival (the full list of DEGs is presented in **appendix 2**)
Genes (177): ZBTB41, RAB3B, COQ9, CSRP3, SLC10A7, NAGK, SLC50A1, SCP2, ALDH9A1, DESI2, FH, TOMM20, ABCD4, HINT3, ALDH5A1, BMF, AIMP1, CCDC157, CPT2, MTERF4, OPN5, TAMM41, ANP32E, EI24, MAPK7, WNT16, SRP68, IFNE, HAX1, DCXR, DPY19L2, ACAD9, OR2A14, SLC41A1, EPDR1, FRMPD2, SUPT7L, AP2M1, ADGRF3, FBXW10, ARMS2, LMBR1L, SLC16A2, DCAF4L1, STRIP1, RBM34, LRRN1, TGM1, CYP20A1, PLCZ1, ALDH1L1, ELOA, CEP57, ATG7, NUCKS1, PGRMC2, TOR1AIP2, FBXW10B, AGA, GPC2, COL7A1, GAL3ST2, PLAC8L1, TBC1D26, TMCO1, UBIAD1, NFYC, MIGA2, CD46, NR1I2, KIR2DL1, SCAMP3, CHFR, FFAR3, SMPDL3B, DCDC1, NSL1, UBE2Q1, RELL2, FBXL2, ATP12A, KLHL12, LCNL1, RBBP5, ATG9B, COX18, MCOLN2, METTL25B, FABP1, GGN, SPRED3, SLC30A3, IFT122, MXD1, HSPBAP1, PPIC, GGPS1, VCX3B, LIF, KCP, RRP15, OR2B6, TATDN3, MAPK15, SLC24A5, GBX1, SMIM15, CLEC18B, CLMN, PLXNA3, C9orf72, HSD17B3, OTOP1, CLEC18A, REM2, COX20, PEX19, RAD51AP2, ODR4, FGF17, CRYBB3, SRPRA, IARS2, CETN3, SLC4A8, SEC14L2, ARHGAP22, RUSF1, SLC7A9, NLGN1, CHML, PPP1R12C, CAMSAP2, SERPINB12, SZT2, DPH7, BBC3, ARMH1, WDR24, TOR1AIP1, VIP, STX2, CMPK1, TLDC2, SPAG17, CCDC9B, ICAM4, PPP2R5A, RO60, ZNF449, NFKBID, LGTN, TNPO2, EIF5B, NRBP1, GARIN5B, ZPLD1, DNAAF11, CASQ1, ZNF672, KCNE2, RHD, PLEKHG3, BOLA1, CLDN17, KIF24, EYA1, METTL23, RALGDS, OMA1, TRAPPC14, LPGAT1, AMPD3, PIK3C2G, PIGM, XPNPEP1, CCDC47

Column: NIHMS1639299-supplement-2.xlsx-3-SignificantBioPathways-Unnamed_2
Caption: groups based on 5-year overall survival (the full list of DEGs is presented in **appendix 2**)
Genes (31): API5, CALR, ADAM8, SAMTOR, ABL1, AEN, ABCA1, ABCA7, BMP4, B2M, ADAM17, A2M, ACIN1, ACD, ADAM15, ACVR2B, AATF, BMAL1, ACVR1, ACVRL1, AKT1, ADRB2, ADA, ATRX, ATG7, ADORA1, BAD, BRCA2, ABRA, CEP72, AGTR2

Column: NIHMS1639299-supplement-2.xlsx-3-SignificantBioPathways-Unnamed_3
Caption: groups based on 5-year overall survival (the full list of DEGs is presented in **appendix 2**)
Genes (35): ACTB, BMP4, ADRB2, DIMT1, ADIPOQ, ACVR1B, CELSR1, ANGPT1, ABRA, BBC3, AKAP1, C3, ADAMTSL2, ATR, ABCA5, AEN, ACVRL1, BLM, MEIOB, ADAM8, CDC20, ADA, ADAR, BRD1, ADCYAP1, BCL2L11, BAG6, BAX, ABI3BP, ABL1, ATM, DLG1, VSIR, ACBD5, AEBP1

Column: NIHMS1639299-supplement-2.xlsx-3-SignificantBioPathways-Unnamed_4
Caption: groups based on 5-year overall survival (the full list of DEGs is presented in **appendix 2**)
Genes (36): ASPN, ACVR1C, RB1CC1, M1AP, ANXA2, ACIN1, ACAN, ABL2, AKAP5, AEBP2, CCL5, ANGPT4, BLM, BMP4, EXOC1, BAX, ADAM9, CTNNB1, ADORA1, BTG1, CLC, ATM, ADIPOQ, ADAM10, DAZL, EMG1, BRPF1, ADAM8, BMPR2, AKT1, BBC3, ATR, BCL2, ACTG1, ABCG1, ADAR

Column: NIHMS1639299-supplement-2.xlsx-3-SignificantBioPathways-Unnamed_5
Caption: groups based on 5-year overall survival (the full list of DEGs is presented in **appendix 2**)
Genes (36): ACTN1, ADAM10, BCL3, AFG3L2, DMRT1, FOXP3, ADORA2B, AKAP6, BCL2L11, ACTRT1, CHRNA3, ERCC4, CCR2, BMP4, TLE5, B2M, VSIR, BAMBI, EXOC3, ANXA9, BCL2, CFDP1, ACTN4, BRPF3, ADAM17, CTSH, ACAN, BMP5, BAD, BRCA2, BCL2L1, ADIPOQ, ACVR2A, AGT, AMHR2, FBL

Column: NIHMS1639299-supplement-2.xlsx-3-SignificantBioPathways-Unnamed_6
Caption: groups based on 5-year overall survival (the full list of DEGs is presented in **appendix 2**)
Genes (36): AHRR, FBLL1, CCR7, CRB2, BCL9, ARRB2, ACE2, BID, HIF1A, BMP6, FZD5, APOA1, ACVR2B, ADAMTS7, AGER, CHD8, AGT, BGLAP, FBXO43, EFNA5, SGF29, CRTAC1, COL2A1, ADAM9, EXOC3L1, ADA, BAG6, AKR1C3, ACVRL1, AKT1, ADAM15, BOK, ESPL1, ALOX15B, CDAN1, CTSZ

Column: NIHMS1639299-supplement-2.xlsx-3-SignificantBioPathways-Unnamed_7
Caption: groups based on 5-year overall survival (the full list of DEGs is presented in **appendix 2**)
Genes (34): BMF, JAK3, GAS6, GATA3, FDXACB1, EGF, CSF2, ANXA1, AKR1E2, ANGPT1, CDC6, FBXO5, BAK1, AIP, ADAM17, ACVRL1, CNR1, ACHE, CRTC2, GREM2, FANCM, ARHGEF18, AKIRIN2, ADAM8, APOD, BRCA2, DAG1, AICDA, BCL9L, EXOC3L2, ADAMTS12, AKT1, CCN1, BMP2

Column: NIHMS1639299-supplement-2.xlsx-3-SignificantBioPathways-Unnamed_8
Caption: groups based on 5-year overall survival (the full list of DEGs is presented in **appendix 2**)
Genes (34): CREB3L3, ADAM8, EXOC3L4, LDLRAD4, CASP8, AZU1, ADAMTS7, CDIP1, DLG5, ACTB, ADAMTS14, CERS1, ADAM9, AP3B1, BAX, ARL2, NFKBID, HFM1, AIF1, FZR1, GREM1, ECRG4, APC2, TICRR, ENG, IER3IP1, MRM2, ALKBH5, AKAP12, BMP4, ALX1, ARRB2, CTNNA1, HFE

Column: NIHMS1639299-supplement-2.xlsx-3-SignificantBioPathways-Unnamed_9
Caption: groups based on 5-year overall survival (the full list of DEGs is presented in **appendix 2**)
Genes (36): CALR, AKAP5, DR1, C1QTNF3, ALPK1, ADCY6, CDKN1A, FTSJ3, EXOC8, RAG1, FBXL15, AP3D1, ARL2BP, BAMBI, ADAM9, ANKRD1, FGF10, ACTG1, AIRE, NREP, NRG1, GPR3, DYNLL1, CX3CL1, PIK3CA, AFP, BCL2, CHEK2, CDC7, MLH1, F12, ADAMTS2, IL10, CDK5, HLA-A, APOD

Column: NIHMS1639299-supplement-2.xlsx-3-SignificantBioPathways-Unnamed_10
Caption: groups based on 5-year overall survival (the full list of DEGs is presented in **appendix 2**)
Genes (34): APCS, ELP3, BCL2A1, CDK2, FCER1A, AKAP6, DYNLL2, AKAP3, CHRNA1, CTC1, ADCYAP1, ACTN1, NRG3, CAV1, HORMAD1, FKBP8, ADAMTS20, EZR, AMBRA1, AKAP17A, LEF1, BMPR1A, AIRE, CX3CR1, PIK3CG, C5, FGF8, RORC, AXIN1, BMAL1, ANKRD2, IFNA2, METTL15, DDIT4

Column: NIHMS1639299-supplement-2.xlsx-3-SignificantBioPathways-Unnamed_11
Caption: groups based on 5-year overall survival (the full list of DEGs is presented in **appendix 2**)
Genes (35): CD74, AXIN2, ELP4, CBL, ANXA5, SFRP1, ACTN2, AKR1C3, FGFR2, TP53, DAPK3, CDK1, MMP9, FOXD1, JAML, LIF, ENPP7, ANKRD33, ADAMTS3, CHRNA10, ATP11C, PDGFC, IFNB1, CAV2, TEX11, DDX5, AKAP4, ADIPOQ, BANP, BCL2L1, E2F1, CDT1, HASPIN, FCER1G, ALCAM

Column: NIHMS1639299-supplement-2.xlsx-3-SignificantBioPathways-Unnamed_12
Caption: groups based on 5-year overall survival (the full list of DEGs is presented in **appendix 2**)
Genes (36): STK17A, PILRB, METTL16, MALT1, WNT5A, AKT1, CCL2, DYRK2, ATP6AP1, CHEK2, FBH1, MOS, CHIA, ANKRD17, ACTN3, TOP2A, CDKN1A, GATA4, NKX3-1, EP300, JAML, FOXA1, AMHR2, BBS4, CAV3, BAMBI, ANXA1, ADAMTS4, BCL2L10, FFAR2, GZMB, ANXA7, KLHL21, EYA1, CHRNA2, ARHGAP35

Column: NIHMS1639299-supplement-2.xlsx-3-SignificantBioPathways-Unnamed_13
Caption: groups based on 5-year overall survival (the full list of DEGs is presented in **appendix 2**)
Genes (35): ADAMTS5, MAP3K7, ANKRD2, ARSB, GATA6, CDH5, MSH2, FOXF1, CD109, ING4, AXL, MRM1, ARID1A, PRLR, CSF1R, FFAR3, CHTF18, BCL2L11, MIOS, CDKN2A, FBXW7, E2F1, AMIGO1, STK17B, BCL3, ADA, ZC3H8, ANK1, FAS, ANXA3, MAPK8, APOA1, NOG, CHRNA3, TOP2B

Column: NIHMS1639299-supplement-2.xlsx-3-SignificantBioPathways-Unnamed_14
Caption: groups based on 5-year overall survival (the full list of DEGs is presented in **appendix 2**)
Genes (32): ACKR1, NRP1, BMP4, CDKN1C, GRHL2, MZT1, ING5, CGN, ARID5B, ASB2, BCL6, FGF10, E2F2, GDF2, ANP32B, BCL2L2, TP63, ARHGEF18, ANK2, CHRNA4, AMIGO2, NLRP3, ADAMTSL2, MSX1, NSUN3, CHEK1, ADAM12, BAD, NMT1, APBB1IP, IL1B, CHTF8

Column: NIHMS1639299-supplement-2.xlsx-3-SignificantBioPathways-Unnamed_15
Caption: groups based on 5-year overall survival (the full list of DEGs is presented in **appendix 2**)
Genes (33): HHEX, BMP6, DDX3X, ATG10, PRKCZ, MSX2, CDKN2B, XRCC2, ARRB2, AMIGO3, NACC2, PMAIP1, ARX, CHEK2, GDF5, CHRNA5, CITED1, BMP4, NSUN4, ATG5, ADAM15, BCL3, EDA2R, ANK3, IL6, DACH1, ANXA1, FGFR1, GMNN, BCL6, ADAMTSL4, PLCL1, IRF4

Column: NIHMS1639299-supplement-2.xlsx-3-SignificantBioPathways-Unnamed_16
Caption: groups based on 5-year overall survival (the full list of DEGs is presented in **appendix 2**)
Genes (31): EIF2AK2, METTL25B, ADAM17, IL6ST, BMP7, ASCL1, BOK, PPP1R13B, ATM, KAT2A, GPC3, CLDN5, AP1AR, CHRNA6, ATOH8, HHIP, GNL3L, FYN, CHST11, NANOS2, PLCL2, ANXA1, CTC1, AGRN, EP300, DBF4B, ATG12, BGLAP, ANXA2, RAN, RSAD2

Column: NIHMS1639299-supplement-2.xlsx-3-SignificantBioPathways-Unnamed_17
Caption: groups based on 5-year overall survival (the full list of DEGs is presented in **appendix 2**)
Genes (32): HIKESHI, ELANE, FHIT, SASH3, ATG13, NPM2, BRCA1, RCC2, BMPR1A, ASCL2, PTPRF, PPP3CC, HOXA5, ANXA9, DSCC1, ANXA2, ADAM2, HES1, TFB1M, KAT2B, GTPBP4, KLKB1, CIDEA, AP1M2, BMP4, CHRNA7, COL1A2, ATP11C, BAMBI, DNAJA3, GATA1, APCS

Column: NIHMS1639299-supplement-2.xlsx-3-SignificantBioPathways-Unnamed_18
Caption: groups based on 5-year overall survival (the full list of DEGs is presented in **appendix 2**)
Genes (32): HINT1, BMP1, KAT6A, APOE, BRCA2, COL3A1, HCRT, SLAMF1, SEH1L, ATG14, PPP3R1, GDNF, INTS13, ENG, NPY5R, BRCA1, TFB2M, ID1, ATP7A, RUVBL2, ERBIN, CHRNA9, AP1S3, ASCL3, HES5, OSM, BTK, E2F7, ADAM22, APBB1IP, CITED1, APBB2

Column: NIHMS1639299-supplement-2.xlsx-3-SignificantBioPathways-Unnamed_19
Caption: groups based on 5-year overall survival (the full list of DEGs is presented in **appendix 2**)
Genes (30): F2RL1, APOA4, SFN, APP, AP3B1, AXL, SMAD7, OSM, CHRNB1, KAT6B, PDE3A, CREB1, ATG16L1, HIPK1, ASXL1, E2F8, GFRAL, KRAS, ILK, CALR, ERCC1, CDIP1, C1QTNF3, TNFSF4, HNRNPA1, TRMT112, ADAM23, PRXL2A, CITED2, BMP10

Column: NIHMS1639299-supplement-2.xlsx-3-SignificantBioPathways-Unnamed_20
Caption: groups based on 5-year overall survival (the full list of DEGs is presented in **appendix 2**)
Genes (31): AP3M1, ARVCF, FFAR2, CASP2, AZI2, BUD23, TFDP1, HIPK2, AREG, H2AX, KCP, DUSP15, CIMAP2, FBH1, TCIM, TRAF2, CHRNB2, CBLB, LIF, ATF2, ATG16L2, HSPA1A, ADAM8, BMP15, DAB2, STXBP6, ATP7A, OSMR, KAT7, HNRNPC, PIWIL2

Column: NIHMS1639299-supplement-2.xlsx-3-SignificantBioPathways-Unnamed_21
Caption: groups based on 5-year overall survival (the full list of DEGs is presented in **appendix 2**)
Genes (30): ATG2A, MAP2K1, C1QC, AZU1, BMP2, PIK3CG, IFI16, CABP1, LDB1, FBXW7, NDC1, HNRNPU, CEP57, DUSP22, ADAM9, ARF6, HMGA1, FFAR3, CASP9, MSX1, PLCB1, HSPA1B, ARL6, CHRNB3, DAND5, ASTN1, ATF3, TP53, ATXN1L, TRAF6

Column: NIHMS1639299-supplement-2.xlsx-3-SignificantBioPathways-Unnamed_22
Caption: groups based on 5-year overall survival (the full list of DEGs is presented in **appendix 2**)
Genes (30): ADAMTS12, ATG2B, HTRA2, ATG5, CDKN1A, DKK3, COL1A1, MSX2, EID2, PLA2G4A, PRDM9, CHRNB4, TP53BP2, CCDC22, GSTP1, ARHGAP4, MAP2K2, INO80, MSH2, HMGA2, HUS1, TNFAIP2, ARL6IP1, OCSTAMP, TRPM4, LEF1, ATF7, B4GALT1, BMP3, B2M

Column: NIHMS1639299-supplement-2.xlsx-3-SignificantBioPathways-Unnamed_23
Caption: groups based on 5-year overall survival (the full list of DEGs is presented in **appendix 2**)
Genes (29): B4GALT7, ADAMTS13, MAP3K7, MAPK1, HRAS, PTGER3, CSE1L, HAVCR2, TP63, XCL1, ENG, DNM2, PRKAR1A, WASL, CCL19, MYBBP1A, IFI6, ATG3, LIG3, ARHGDIA, ATP2C1, BMAL1, NEO1, CHRND, CA2, CHEK2, BMP4, BAK1, ATF7IP

Column: NIHMS1639299-supplement-2.xlsx-3-SignificantBioPathways-Unnamed_24
Caption: groups based on 5-year overall survival (the full list of DEGs is presented in **appendix 2**)
Genes (29): HIF1A, CCT2, PTGS2, TP73, RAD1, MRE11, ATP7A, CALCA, CHRNE, ATG3, EID2, MBIP, ATN1, BANK1, CTDNEP1, ZNF365, MAPK3, CIDEB, BMP5, NUPR1, MAPK15, ATG4A, IL1A, HSD17B10, BCAN, NOTCH1, AGGF1, ARHGEF1, F11R

Column: NIHMS1639299-supplement-2.xlsx-3-SignificantBioPathways-Unnamed_25
Caption: groups based on 5-year overall survival (the full list of DEGs is presented in **appendix 2**)
Genes (28): BATF, CAMK4, BMP6, CRIP1, RBPJ, HMOX1, CTNNB1, AIMP1, ICAM1, FERMT2, IL1B, TAC1, ARHGEF2, MAPK8IP3, ATG4B, CCT3, MEAF6, PDK2, RPS6KA2, YWHAB, ENG, ATRX, AZI2, BCL3, NBN, MCRS1, ATG4A, CHRNG

Column: NIHMS1639299-supplement-2.xlsx-3-SignificantBioPathways-Unnamed_26
Caption: groups based on 5-year overall survival (the full list of DEGs is presented in **appendix 2**)
Genes (28): YWHAE, B2M, BMAL1, FKBP1A, AIRE, ARK2C, SIRT2, BGN, TNF, BMP7, CARD11, IFNG, ID2, MYOD1, ATG4B, FAM89B, MEN1, PERP, NKX2-1, CCT4, DDIT4, IL7, ATXN1L, BATF2, ATG4C, CX3CL1, DAG1, PID1

Column: NIHMS1639299-supplement-2.xlsx-3-SignificantBioPathways-Unnamed_27
Caption: groups based on 5-year overall survival (the full list of DEGs is presented in **appendix 2**)
Genes (28): ILK, BATF3, YWHAG, BMP1, CARTPT, TNFRSF11A, SMAD2, MRE11, DNAJB6, IL10, ATG4C, CCT5, RFC2, INHBA, DYRK2, FMOD, DGKI, PGAP2, PER1, ATG4D, BMP8A, AJAP1, AURKB, NODAL, FBN1, UBE2B, BATF, ASAP1

Column: NIHMS1639299-supplement-2.xlsx-3-SignificantBioPathways-Unnamed_28
Caption: groups based on 5-year overall survival (the full list of DEGs is presented in **appendix 2**)
Genes (27): WEE2, MAP2K5, TNFSF11, AKIP1, SMAD4, DRD1, JADE2, CCT6A, NOG, DRD2, RFC3, FBN2, BAX, BMP8B, PHLDA3, YWHAH, CASP8, AXIN1, FNTA, ASCL1, BSG, ATG5, NAT10, E2F1, KAT6A, ATG4D, IL1B

Column: NIHMS1639299-supplement-2.xlsx-3-SignificantBioPathways-Unnamed_29
Caption: groups based on 5-year overall survival (the full list of DEGs is presented in **appendix 2**)
Genes (27): C6orf15, ZP3, DRD4, FOS, MAPK7, PMAIP1, IL33R, BACH1, FLCN, EP300, ATG7, NF2, CCT7, CCL19, DVL1, SOX11, WNT4, RFC4, BCL11B, BCL3, PITX2, ASCL2, YWHAQ, ALCAM, LIMS1, JADE3, BMPR1A

Column: NIHMS1639299-supplement-2.xlsx-3-SignificantBioPathways-Unnamed_30
Caption: groups based on 5-year overall survival (the full list of DEGs is presented in **appendix 2**)
Genes (26): EPHA2, BCL6, ASPM, PLOD3, ATG9A, RFC5, BMPR1B, CAPG, PML, STN1, EGF, JADE1, BACH2, IL33, CCT8, FOXH1, YWHAZ, SULF1, AMBN, FOLR1, WNT5A, GABRA2, BCL2, MAGEA2, MCL1, CCL3

Column: NIHMS1639299-supplement-2.xlsx-3-SignificantBioPathways-Unnamed_31
Caption: groups based on 5-year overall survival (the full list of DEGs is presented in **appendix 2**)
Genes (24): RDH10, AMBP, ERCC6, FSHB, PDS5A, CCL5, ATG9B, TWSG1, GABRA3, CD27, SENP2, BECN1, BCL3, IL4, BARX2, MAGEA2B, POLE3, F2R, NF1, ASXL1, PPP1R13B, FURIN, CAPN1, BMPR2

Column: NIHMS1639299-supplement-2.xlsx-3-SignificantBioPathways-Unnamed_32
Caption: groups based on 5-year overall survival (the full list of DEGs is presented in **appendix 2**)
Genes (25): ATF5, BMP7, FNIP2, SMC1A, ATP13A2, NRG1, PPP2R5C, IL4R, MAP2K1, PID1, CCR1, GIPC1, BCL6, FURIN, ABTB3, CAPN2, RSPO2, BATF3, POLE4, CD2AP, UBE2O, GABRA4, FGF9, BECN2, AMELX

Column: NIHMS1639299-supplement-2.xlsx-3-SignificantBioPathways-Unnamed_33
Caption: groups based on 5-year overall survival (the full list of DEGs is presented in **appendix 2**)
Genes (25): VSIR, BID, CD101, SAP130, CAPNS1, FUT8, ZNF423, BLNK, PF4, MAPK14, BMX, BCL11A, PIF1, ATP1B1, HIC1, CD36, JAML, PYCARD, SMC3, IL6, AXIN1, GABRA6, SEC24B, GLG1, FYB1

Column: NIHMS1639299-supplement-2.xlsx-3-SignificantBioPathways-Unnamed_34
Caption: groups based on 5-year overall survival (the full list of DEGs is presented in **appendix 2**)
Genes (24): RPS27L, HIPK1, AXIN2, GABRB3, CBL, TEX38, MAPKAPK5, HIPK2, PPP1CA, PINX1, SPI1, BRAF, BCL6, CAPNS2, GCNT2, BSG, CDH1, IL6R, STAG2, CD2, GCKR, BMX, SHH, AMIGO1

Column: NIHMS1639299-supplement-2.xlsx-3-SignificantBioPathways-Unnamed_35
Caption: groups based on 5-year overall survival (the full list of DEGs is presented in **appendix 2**)
Genes (24): PML, PPP2R1A, BCL6B, HSPA5, CDK1, ATP5IF1, B2M, CCDC80, SUPT3H, BTN3A1, HIKESHI, MIF, CD27, GDF10, STOML2, GDF5, GABRG2, SOX11, CCL2, KLF4, HIPK2, BRAF, AMIGO2, RRP8

Column: NIHMS1639299-supplement-2.xlsx-3-SignificantBioPathways-Unnamed_36
Caption: groups based on 5-year overall survival (the full list of DEGs is presented in **appendix 2**)
Genes (24): POPDC1, POT1, GDF15, CD28, CDK5RAP3, BST2, GHRL, TIMM21, MME, BECN1, LBP, BCOR, CD36, SUPT7L, PPP2R1B, HTRA1, HMOX1, AMIGO3, TERF1, SOX9, SHISA5, BAG5, HES1, CDH5

Column: NIHMS1639299-supplement-2.xlsx-3-SignificantBioPathways-Unnamed_37
Caption: groups based on 5-year overall survival (the full list of DEGs is presented in **appendix 2**)
Genes (24): BBS12, VSIR, BEND3, GLI1, HTRA2, LGALS9, BECN2, AMTN, CD46, RET, TADA1, RTP5, HTRA3, PPARG, CER1, BTK, TERF2, CDKN1A, CD44, HHEX, GDF5, SPRY1, MNT, SIRT1

Column: NIHMS1639299-supplement-2.xlsx-3-SignificantBioPathways-Unnamed_38
Caption: groups based on 5-year overall survival (the full list of DEGs is presented in **appendix 2**)
Genes (24): SNW1, IFNG, MGARP, BTN3A1, CFC1, CDKN2A, ANGPT1, CIMAP2, RIPK1, TIPIN, MORC3, CD47, BCL11A, BLOC1S1, GLI2, HTRA4, RAD17, CD74, IFI16, BEND6, TADA2A, GDF9, SPRY2, LPL

Column: NIHMS1639299-supplement-2.xlsx-3-SignificantBioPathways-Unnamed_39
Caption: groups based on 5-year overall survival (the full list of DEGs is presented in **appendix 2**)
Genes (23): IL17F, CD80, BCL2, STK11, GLRA1, SNAI2, CADM1, CDH1, WIZ, S100A11, HIPK2, SRF, CBLB, TADA3, IPO11, IKBKE, MTOR, MAP2K5, BHLHE40, CHERP, ANGPTL3, CIMAP2, CGN

Column: NIHMS1639299-supplement-2.xlsx-3-SignificantBioPathways-Unnamed_40
Caption: groups based on 5-year overall survival (the full list of DEGs is presented in **appendix 2**)
Genes (23): CHRD, TAF10, CADM2, GLRA2, CADM1, MAEL, SRPX, BHLHE41, BNIP1, MAPK9, BCL6, CD83, TMEM109, STK40, ANTXR1, CMA1, CDC37, ING2, IPO13, NOX4, WRNIP1, SMC1A, HPGD

Column: NIHMS1639299-supplement-2.xlsx-3-SignificantBioPathways-Unnamed_41
Caption: groups based on 5-year overall survival (the full list of DEGs is presented in **appendix 2**)
Genes (24): NPM1, CD86, MAVS, IPO4, TOPORS, SMC3, BHLHA15, CADM3, CHRDL1, STRADB, COL10A1, TAF12, CAMK4, CHP2, ZNF830, BNIP3, TCF21, CEP57, GLRA3, MCL1, ID1, BMI1, ANXA1, ITGA3

Column: NIHMS1639299-supplement-2.xlsx-3-SignificantBioPathways-Unnamed_42
Caption: groups based on 5-year overall survival (the full list of DEGs is presented in **appendix 2**)
Genes (23): BOC, MEFV, BMP2, MLH1, ITGB1, CARD11, CDKN2A, COL11A1, CITED1, TAF5L, ZRANB3, IPO5, NSMCE2, SRC, ITGA8, TERT, CHCHD4, ANXA9, BHLHE41, CLDN18, CADM4, TGFBR2, TP53

Column: NIHMS1639299-supplement-2.xlsx-3-SignificantBioPathways-Unnamed_43
Caption: groups based on 5-year overall survival (the full list of DEGs is presented in **appendix 2**)
Genes (22): TP53BP2, TGFB2, CEBPB, MOAP1, BMP4, LEMD3, COL11A2, IPO7, MIF, ITGB5, TAF6L, CHM, CREB3, NUP62, GRID2, BMP2, STAG2, CITED2, CALCA, AOC3, TNC, CASP8

Column: NIHMS1639299-supplement-2.xlsx-3-SignificantBioPathways-Unnamed_44
Caption: groups based on 5-year overall survival (the full list of DEGs is presented in **appendix 2**)
Genes (23): KIAA1549L, MUL1, BMP6, OPA1, GRIK2, CAMSAP3, BMP4, MSH2, CBFB, CLDN18, APBA1, VANGL2, TP63, LRG1, TAF9, TNF, TEN1, JUN, IPO8, CSF3, CLDN5, CHMP4A, COL12A1

Column: NIHMS1639299-supplement-2.xlsx-3-SignificantBioPathways-Unnamed_45
Caption: groups based on 5-year overall survival (the full list of DEGs is presented in **appendix 2**)
Genes (23): CARD11, CYLD, PDCD4, COL13A1, UNC5B, ATG101, WNT7B, BPTF, COL1A2, TP73, APBB1IP, BMP5, KLF10, CLPTM1, LTBP1, MSH6, CCL19, TERF1, IPO9, TRIM16, GRIK5, P2RY2, CHMP4B

Column: NIHMS1639299-supplement-2.xlsx-3-SignificantBioPathways-Unnamed_46
Caption: groups based on 5-year overall survival (the full list of DEGs is presented in **appendix 2**)
Genes (23): WDR5, POSTN, CCL21, DAB2, BRMS1, JAK2, COL3A1, GRIN1, APC, YAP1, CREB1, CSE1L, TIGAR, TERF2, NFATC4, LTBP4, LEFTY1, USP28, COL14A1, WWOX, BMP7, PLA2R1, CASP8

Column: NIHMS1639299-supplement-2.xlsx-3-SignificantBioPathways-Unnamed_47
Caption: groups based on 5-year overall survival (the full list of DEGs is presented in **appendix 2**)
Genes (22): CBLL1, CSF1, JAK3, WWOX, CREB1, CTNNB1, VIPAS39, BMPR1A, MECOM, CCL3, COL16A1, APLP1, NUPR1, YEATS2, BRMS1L, ZC3HC1, LEFTY2, PYCARD, DAB2IP, GRIN2A, TGFB1, PML

Column: NIHMS1639299-supplement-2.xlsx-3-SignificantBioPathways-Unnamed_48
Caption: groups based on 5-year overall survival (the full list of DEGs is presented in **appendix 2**)
Genes (20): FUOM, CCL5, C1orf210, BTG2, DACT1, CSF1R, APOA4, LTBP2, ZMAT1, PGAP2, MEN1, JUN, PYDC1, DLX5, DAG1, CBLN1, TGFB3, COL18A1, GRIN2C, PRELP

Column: NIHMS1639299-supplement-2.xlsx-3-SignificantBioPathways-Unnamed_49
Caption: groups based on 5-year overall survival (the full list of DEGs is presented in **appendix 2**)
Genes (20): TINF2, GRIN3B, MAP3K7, ZMAT3, DNAJC19, PRKCD, DSG4, MTMR4, KPNA1, CTLA4, RIOX1, C5, CCND3, COL19A1, RITA1, CCL19, APP, PHLDA3, RIPK2, DACT3

Column: NIHMS1639299-supplement-2.xlsx-3-SignificantBioPathways-Unnamed_50
Caption: groups based on 5-year overall survival (the full list of DEGs is presented in **appendix 2**)
Genes (20): RIGI, MYOCD, BMERB1, ZMAT4, ILRUN, DNLZ, TIPIN, MSTN, DUSP15, URI1, GSK3A, KPNA2, PIK3R1, ARF6, COL1A1, CCR7, PRMT6, SIGIRR, CCL21, CTNNB1

Column: NIHMS1639299-supplement-2.xlsx-3-SignificantBioPathways-Unnamed_51
Caption: groups based on 5-year overall survival (the full list of DEGs is presented in **appendix 2**)
Genes (20): GSK3B, KPNA3, SNAI2, DMAP1, ROMO1, CTNNBIP1, COL1A2, DRD1, NKX2-1, ARHGAP5, ZNF346, TP53, CCL5, LDLRAD4, DUSP22, MTMR4, PMAIP1, LAMTOR4, C1QBP, CD151

Column: NIHMS1639299-supplement-2.xlsx-3-SignificantBioPathways-Unnamed_52
Caption: groups based on 5-year overall survival (the full list of DEGs is presented in **appendix 2**)
Genes (20): PML, CCND3, SERPINE1, COL27A1, KPNA4, NEDD8, ARHGAP6, GCFC2, DRAXIN, NPNT, EGR1, SOCS5, ZNF385B, DYRK2, EGF, HCRT, CD180, CUL4A, TSPYL2, HILPDA

Column: NIHMS1639299-supplement-2.xlsx-3-SignificantBioPathways-Unnamed_53
Caption: groups based on 5-year overall survival (the full list of DEGs is presented in **appendix 2**)
Genes (20): ONECUT1, KPNA5, CCR7, EID2, ARHGEF7, CYLD, TTF1, COL2A1, CD1C, CREBRF, SIRT1, ECT2, NLK, EHD3, C1QC, LRRK2, POLB, TICAM1, ZNF385C, RBIS
